Source: Rummagene, which extracts columns of genes from supplementary tables. Genes are given as human symbols even where the study used another organism, and not in the table's order.

Genes (14): ACTG2, AMOTL1, APOBR, ARHGEF17, CAMSAP1, FAM219B, FILIP1, HAND1, ITPKB, MRPS9, PAG1, SERINC2, TOP2A, TRAP1
Column: 41598_2022_Article_17266.nxml--Gene_ID; 41598_2022_17266_MOESM1_ESM.docx-8-Salient_Genes_as_Putative_Biomarker
Caption: differentially expressed in the CRC sample compared to normal. The DEGs of CRC (Table **2**)  DEGs (Differentially Expressed Genes) in the CRC dataset. The genes that exhibited adjusted p-value of ≤ 0.05 and Log2 Fold Change (LFC) ≥ 2 (two) were considered as DEG in the CRC dataset. DEGs that are also present in the list of salient genes are denoted by (*)GCGFOXQ1CA1CEMIPCLDN8AQP8SLC4A4PKIBMT1M*MS4A12ZG16CLCA4CA2ADH1CSI*PCK1MMP3MMP1KRT23HEPACAM2CEACAM7SLC26A3ITLN1CLCA1

Genes (22): ADH1C, AQP8, CA1, CA2, CEACAM7, CEMIP, CLCA1, CLCA4, CLDN8, FOXQ1, GCG, HEPACAM2, ITLN1, KRT23, MMP1, MMP3, MS4A12, PCK1, PKIB, SLC26A3, SLC4A4, ZG16
Column: 41598_2022_Article_17266.nxml--Genes

Genes (116): ACSM2A, ACTC1, ACTG2, ADARB1, AHNAK, ALDH16A1, AMOTL1, ANGPTL1, APOBR, ARHGEF17, BAG2, BTC, CAMSAP1, CASQ2, CCL2, CCN2, CDK8, CFAP53, CHRM3, CMTM8, CNN1, CWF19L2, DKK4, EBP, EML1, EPM2AIP1, EXTL3, FAAH, FAM174C, FAM219B, FILIP1, FLNA, FOXF1, FOXF2, FRMPD1, FXYD6, GNAL, GPM6B, HAND1, IFITM1, INTS2, ITGA5, ITIH6, ITPKB, KANK2, KATNAL1, LILRA2, LIPG, LMOD1, LPXN, LRRN1, MAB21L2, MASP1, MCAM, MEIS2, METRNL, MFAP3L, MORN5, MRPS9, MSL2, MSX2, MT1M, MYL9, MYOCD, NFE2L3, NOL8, NUMB, OCLN, OR5L2, PAG1, PDZRN4, PLA2G2C, PLN, PLPP5, POPDC2, PPP1R14A, PRDM10, PRKCE, PTBP2, R3HDM4, RFC3, RGS2, RNF150, RXRG, RYR3, SAMD4A, SCGB2A1, SECTM1, SERINC2, SERPINE2, SGCE, SI, SLC16A7, SLC25A12, SLC25A4, SLC26A7, SLC2A9, SLC67A2, SLC9A2, SLCO4C1, SMARCA2, SORL1, TIMMDC1, TLX2, TMEM125, TOP2A, TOX2, TPM1, TRAP1, TSPAN2, TSTD1, VCL, WFDC1, WIPF3, YJU2, ZFAND1
Column: 41598_2022_17266_MOESM1_ESM.docx-0-Input_gene_ID_AffySYMBOL
Caption: genes with a positive LRI score (LRI > 0) (refer to Supplementary File Table **S1**)  Supplementary Information 1

Paper: PMC9352798
